Paper: PMC6540783
Gene lists read by software from the paper's tables and supplementary files (Rummagene). Names were converted to human gene symbols, whatever the organism studied; row order is not kept.

Column: Table_1.XLSX-For_network-ACE
Caption: in the network. Complete details of the functional enrichment results can be found in **Supplementary Table**  Click here for additional data file
Genes (92): PSEN1 TPH2 ACE2 ABAT CHAT AR CDK5R1 KCNMA1 GRIA1 APOE CDK5 GRIN1 MAPT SYN1 TYR DRD2 KCND2 DRD5 APP ADORA2A BMX KCNAB1 LRRK2 PRKCA SLC6A3 NGB NTRK1 PAFAH1B1 GNAS CTNNB1 TH BDNF GAD1 PEX13 DBH IGF1 ATP2B2 CASP3 NLGN1 PACS1 SCN1A KRAS RELN NGF PAK1 GRIN2A NTRK2 CHRNA4 PSEN2 ITPR3 DLG4 SRR GRIK2 BRAF NKX2-1 GRIK1 ACE MECP2 SNCA DLG3 NOS1 KALRN NTF4 SOD1 SYNJ1 CHRNA7 ADRB2 GRIN2B DRD4 NPC1 AGT FMR1 TSC2 BCL2 VLDLR DRD1 SLC6A4 GRIA3 AGTR2 ADORA1 SNAP25 SLC18A2 MAOA GRM7 DRD3 GABRA2 PPP3CB COMT IL1RAPL1 HDC GRIN2D SLC1A3
